Paper: PMC10090501
Gene lists read by software from the paper's tables and supplementary files (Rummagene). Names were converted to human gene symbols, whatever the organism studied; row order is not kept.

Column: Data_Sheet_1.XLSX-Sheet1-AMI
Caption: the “normalizeBetweenArrays” function of the R package, “limma,” for both COVID-19 and AMI datasets (**Supplementary Data S1**)  Click here for additional data file
Genes (1082): KRT23, CSF3R, MTIF2, MMP25, PLAU, MCAM, TIMP2, JDP2, GADD45A, CLEC5A, PLIN2, NIPAL3, SEPTIN7, S100A12, COQ10A, LTB, HMG20A, ZHX2, NCAPG2, MDM4, TC2N, RELT, MBOAT2, STX11, ATG3, EMG1, RNASE6, VSIG4, ITGA4, AKT3, WBP1L, MMP9, HAT1, LY9, CD14, URI1, AVPI1, TNFAIP8, HMOX1, RAB32, PLAUR, CZIB, CEBPB, AOAH, VPS36, THBD, LBHD1, ITLN1, RIT1, PROK2, CARD16, PRMT2IP, IFNGR1, OLR1, CPQ, GLIPR2, NFIL3, COPB2, FES, TYROBP, DPY30, CCL20, SRPK1, CLK2, CHI3L1, ASF1A, S100A9, SAT1, WLS, ABHD18, CFAP36, RBM6, GGPS1, NEMF, HOXB2, SAMD9, ZCCHC17, RNF141, TMEM263, VDAC3, PER1, EEF2K, EEF1D, MRPS14, TKT, CD83, SEPTIN11, SGK1, DAZAP2, AMPD2, IFITM2, CD163, SEM1, CD1D, CSTF3, PADI4, GNB4, ABRAXAS1, ZNF226, ITPRIP, VEZF1, BLTP3B, CHST11, ZNF224, ECHDC3, MS4A6A, NPRL2, PPP3CA, SSH2, PFKFB4, SLA, SRA1, CRISPLD2, ANKRD10, PCTP, PEF1, MGAM, TTC13, AQP9, PHC2, EFEMP1, RALB, JPT2, MARCKSL1, ARL14EP, RBM47, NINJ1, LILRB2, ETS2, FFAR2, LPAR5, NPL, CYP1B1, FOSB, PIN4, IGFBP7, TRAF3IP3, LMNB1, CD300LF, NOG, CD28, TUBB6, QPCT, RPA2, VNN2, GATAD2A, NFE2, CD93, ZDHHC18, PRIM1, VSIR, HIF1A, SLC15A3, TMEM106B, TBC1D4, COX6B1, LARP4, SLF2, CMAS, CR1, SHKBP1, CD59, ZYX, USP15, HPSE, NPM1, CKAP4, FOLR3, PRAM1, APOL3, GLUL, ADM, TTC14, RTP4, GUSB, RETREG1, ZFAND1, SERTAD3, SMURF2, NOCT, LRBA, PHLDA1, MCL1, TNFSF8, RFX5, NTNG2, RAB20, CYFIP1, CBX3, PLBD1, MXD1, RTN1, CLEC4E, HLTF, B4GALT5, GABBR1, HP, STX3, SLC11A1, KHDC4, ZNF548, TXK, WDR36, PNRC1, OSER1, CNTRL, STT3A, SPARCL1, ATP5MJ, VASP, MS4A4A, DUSP1, FRAT2, SERPINB1, RGS1, HAL, TBX21, IL10RB, RRAGD, MANSC1, CSTA, PNMA1, DENND2D, TSPO, LILRA2, POGLUT1, HNRNPA2B1, CFP, S1PR1, UBE2D1, MAPRE1, TSHZ1, ALOX5AP, ZFAND2A, CLEC12A, TRIM5, KIF1B, PABIR2, CSNK1D, PRPSAP2, UPP1, ZNF665, MRPS10, ICAM2, AMMECR1, EDN1, PLIN3, FBP1, DCTN6, CXCR6, FAM78A, TCF7, ST6GALNAC2, CAPN7, KLRD1, ZNF550, PHACTR2, ADGRE5, TNFAIP6, SMARCE1, WDR1, METRNL, GPX3, APOBEC3G, UBALD2, MCEMP1, PRKACB, CCL4, LPAR2, KLHL6, DUSP4, DGAT2, AP1G2, CREG1, MPP1, GJA1, ADGRG3, SIRPB1, SAMSN1, UBL4A, CD3G, CFL1, MLLT11, SIRPB2, RNF103, CEBPD, CNPY4, PLSCR1, PLAC8, MRPS17, ANKRD17, FPR2, CFD, ATP5PF, SESN1, CRYZ, RAB33A, LPCAT1, MSRB1, VCAN, ENPP4, ZNF146, ZNF701, GRINA, CHST12, VNN1, RBM8A, POP5, REPS2, FCN1, PREPL, SCFD2, RPL37A, GK, ELL2, DRG1, ATP6V1A, PMAIP1, TIA1, NRGN, UPF2, POLR2B, ANXA3, ACCS, CD160, ASAH1, SHQ1, TLE3, TUG1, CD2, HENMT1, TCEAL8, LAX1, METTL18, IL7R, NRIP1, FBXL5, MBOAT7, ESD, LBH, PAQR8, DPH5, BTN3A3, BTN3A2, MAFF, APLP2, RAB3D, TRMT13, UBB, SFN, SUDS3, GNB2, ENC1, CENATAC, SEPTIN6, TSLIG3B, SLC7A7, ALDH2, METTL3, RMP64, PAK1, GNG5, ACTN1, ARV1, MNDA, ZNF281, GOLPH3L, ZNF195, ATP5IF1, PTPRCAP, BGN, KDM5A, TPD52L2, PLAAT4, ITGAM, JUN, CSRNP1, KBTBD2, OGFRL1, LEO1, ZNF260, GIMAP2, PIGF, TREM1, EOMES, PCYOX1, THYN1, TOM1, MRPS31, CYP4F3, EPAS1, TTC19, TRAPPC6B, GADD45B, ACYP1, EPS15, IFNGR2, FRAT1, NAMPT, EMILIN2, PYHIN1, GPSM3, ICE2, WDR54, CMTM2, SLC49A4, SLC43A2, PCMTD1, TUT7, MYD88, CPEB4, ABHD2, APOBEC3C, DEK, PDE4B, PGK1, ADH5, PLPP6, FCAR, ARG1, DDX60, CXCR4, BIRC6, UPF3A, PPP1R18, MT2A, ENTPD1, FBLN5, ZNF385A, DUSP6, SHTN1, SAR1A, PRKCD, CD86, SRGN, TESPA1, ECI2, WAS, GBP3, DENND5A, PCMT1, LAPTM5, MCTP2, ATP13A3, TRAT1, RNF220, SCRN1, LSP1, SLC2A3, BCL3, ANKRD27, SAMD9L, CD33, CD247, ADRB2, RAB24, TP53INP2, PRDM2, RBM4B, DOK3, ANAPC5, LST1, ACTB, COX6C, ARMC1, MAFB, IL1RN, EBNA1BP2, CHP1, ELP3, OMA1, IQSEC1, MRPS25, VDR, SLC26A8, CTBS, TRAF5, CXCL16, GLA, YME1L1, ACSL1, GIMAP6, PGLYRP1, MT1E, DDX6, TGFBR1, P2RY13, PNN, STX17, TLR8, CETN3, HSPA6, HERPUD1, PNPLA8, EFHD2, SLC6A6, NDUFA8, HTRA1, CORO1C, CDKN2AIP, SULF2, IL1R1, TNS3, ATP6AP1, CYBA, MYCBP2, AK9, BBS2, TPT1, HCAR3, DCP2, CLU, FOS, CEACAM3, RXRA, ZNF267, GIMAP4, LDLRAP1, GFI1, IL13RA1, NCF2, UBE2A, PTGDR, SMPDL3A, SMAP2, HLX, HSPA5, MBNL1, PDE7A, ATF3, PPCS, IER3, HNRNPD, AKIRIN2, HSD17B11, BHLHE40, LAT2, NUCB2, PCED1B, CYRIA, NAA40, RASGRP4, NRBF2, HSD3B7, GMPS, IL6, TALDO1, PI3, CDC42SE2, CLEC7A, GRN, RNF144B, CLEC4A, PITPNA, GYG1, CD226, JUNB, ZFAND5, TNFAIP2, HCK, SLC15A4, ADGRE2, HECTD1, S100A11, UQCRC2, SYAP1, LMO2, SUGT1, MEGF9, DMAC1, IMP3, EHBP1, DOCK5, DSC2, RANBP9, TRAPPC2, MGST1, SLAMF6, USP34, CPPED1, CCND2, MME, RABGAP1L, VEGFA, ATF1, IFRD1, SH2D1A, LITAF, SKIL, RBM3, PRKCQ, TRMT11, DENND4C, SCYL3, CSF2RB, ASGR2, RBP7, ARHGDIB, BCL6, AIF1, COX4I1, MRPS30, ATP8B2, RECQL, BEST1, CEP57, CNN2, MEFV, ZFP36, ITGAX, GAS7, PLA2G7, CMTM6, IL4R, LY96, FTL, CCR1, MFSD6, NLRC3, ZNF22, ST3GAL5, MRPS33, CCNJL, INPP4A, C5AR1, ZNF792, CREBL2, UBE2K, LAMTOR5, ZFYVE26, RAP2B, RPL22, CDA, MRPL46, CHMP2A, VPS37C, LUC7L, HNRNPF, RASSF5, NUP43, PTAFR, CREM, BASP1, FLOT1, NARF, SETD6, PTPN4, HMGB2, SLC16A3, PIH1D1, MT1HL1, FNBP1, MRPS18C, LRRC25, CCL5, CRTAM, UHMK1, SLFN5, LPCAT2, SIRPA, BCL2A1, CPEB2, THEMIS2, CAB39, GNS, RNF24, F5, VWF, DIS3L, BCAT1, PELI2, FOSL2, MTCH1, CREB5, KLF4, PPP4R3B, EEA1, SNN, USP10, SLC30A5, EGR2, LILRB1, CNOT6, MAP3K8, LAMP2, YTHDF3, CISH, AREG, NDEL1, PRRG4, NCF4, GRPEL1, KDM6B, SLC16A10, GNA15, AMIGO2, ALPL, CDKL1, KLRB1, NLRP12, PLEK, PDCD2L, BTG2, ALDOA, CBX1, ZNF559, S100PBP, PCSK7, ERRFI1, TIPE2, PSMA5, PRMT2, CD55, TRIM52, PLA2G12A, FN1, IL11RA, PLOD1, NQO2, SACM1L, GABARAPL1, IRAK3, CAPG, TLR4, CHMP4B, CDC25B, DRC2, KMT5B, RNASE2, ZBTB41, LCK, BDP1, BRI3, TMEM176A, ZNF467, CD63, S100P, ABCB1, GPD1L, MTM1, IKZF1, NNMT, DCTPP1, SLC7A5, ZNF652, CA5B, THBS1, TIGD7, LIN7A, PPP1R3B, DAPK2, SULT1B1, CTSZ, POGLUT3, PTX3, EIF2B2, PTP4A2, ASH2L, STK17B, ZNF420, PYGL, LAPTM4A, PEX11B, CCDC107, KYNU, PLXDC2, ZNF185, GRPEL2, BST1, SNAP23, SNX10, GNAI3, GTF2E1, ANXA2R, OFD1, GIMAP8, SMARCA2, NFAM1, BTG1, YAE1, RBM5, HERC4, PVRIG, CTSD, DPP8, TGFBI, HIVEP2, GLS, GABARAP, MRPS28, CAMP, PPP4R1, KCNJ2, TLR2, SNRNP48, DNAJC19, IGSF6, PREX1, RHOG, AQP1, SMIM3, SQOR, PCMTD2, CCR2, TBP, DHRS13, METAP1, RIN2, TMEM60, ADAM8, IMPA2, GIMAP7, C9orf72, GPR160, CLEC4D, INPP4B, FAM53C, KBTBD7, LYRM7, DYRK2, RAC1, GAPT, DRAM1, BLOC1S2, TMEM176B, EHD3, PFKFB3, GDI2, ADGRE3, RAD17, TNFSF13B, CYP27A1, GASK1B, GPCPD1, TSEN34, EVL, TRIB1, NR4A3, TLR1, RAF1, EXOSC8, IL1R2, OSCAR, PYCR2, GZMK, MPHOSPH8, TCIRG1, EIF1B, PSME2, TSHZ3, TNFAIP3, IFI27, MRPL18, SLC7A6, CCN2, C14orf119, CIPC, AGK, ARHGEF40, CPVL, SNAPC3, POMP, CSF1R, ABHD5, SAMD3, NOSIP, DUSP10, BCDIN3D, BET1, RGL4, SARNP, ELF2, SH3GLB1, SERPINB8, KCNJ15, STK39, ARHGEF3, LILRA1, CLIC1, OCIAD1, MCOLN1, STAT4, HBEGF, DAPK1, S100A8, SNAPC5, TBC1D31, SPECC1L, TRIM56, RLF, CX3CR1, LIX1L, MITD1, TREML2, MTMR4, CHD1, MEST, VIM, LRRC4, SLC16A6, G0S2, PILRA, JPT1, ISCU, ZNF32, BTN3A1, PTGER2, SLC25A44, GSR, SLC22A4, PLP2, OSGEPL1, FANCL, ATP6V0B, VMA22, GIN1, RRAGA, NUDT3, DDHD2, SELENOK, NFATC2, GBP4, TSC22D3, CXCL1, MGP, MRPL35, MAP1LC3B, SMCHD1, GPR18, ATP6V1B2, TMEM120A, MARCKS, MRFAP1L1, FCGR2C, NUP88, THEM4, SOCS3, HK3, ZNHIT3, CLEC2D, UBR1, SYNC, ZSCAN29, ITGA6, NFKBIA, TBXAS1, IL24, ELP2, DDX17, CXCL3, KLHL2, FAM220A, CD36, UBE2B, CDKN1A, SDCBP, SULF1, HNMT, CDC16, BMX, SOCS2, RPA1, EREG, UBASH3A, DNMT1, WDFY3, G6PD, MTO1, FBXO33, KLF6, ZBTB4, S100A6, SLC7A6OS, FCGRT, NDUFAF4, NLRC4, C6orf62, SDC2, EDEM3, PPM1K, TRIM68, ORM1, TM6SF1, FPR1, ETF1, PELI1, IL1B, PPIF, SRSF1, TRIM41, SIPA1L2, SLC31A2, DENND3, DMXL2, NUB1, DNAJA3, IMMT, ZC3H6, TRIM4, IFT25, C12orf75, RBM38, LYN, ANXA5, LILRA5, PPP1R15A, OARD1, APOL2, CXCR1, FCER1G, CREBZF, PRIMPOL, LDHA, ZNF253, TMCC3, FURIN, ZNF544, ZNF675, FASTKD1, SKAP1, GNAI2, ERO1A, GZMA, CPSF2, SIGLEC1, SLAMF7, SSR1, ICAM1, FABP4, FLOT2, NFKBIZ, OSM, TFDP1, SETX, WWTR1, IL27RA, NIF3L1, RAB5C, GCA, BCL10, SERBP1, FTH1, EGR3, MIS12, SP4, CPD, SLPI, MLF2, ECHDC2, MAPK14, ZNF746, IFT38, XPO6, TUBA1C, IRF3, CTCF, MARCO, CCR6, ORMDL1, KLRF1, ADA, LIMK2, FDPS, ZNF331, CIRBP, NR4A2, THAP11, CCNH, CD44, ITGB2, RPAP3, SIT1, DDIT3, ZNF512, PARP15, SKAP2, TMEM127, GLCCI1, DCLRE1A, KLRG1, TUBB2A, SKA2
